Gene lists read by software from the paper's tables and supplementary files (Rummagene). Names were converted to human gene symbols, whatever the organism studied; row order is not kept.

Genes (9): FGF11, NRN1, PDE4C, PLOD2, PPFIA4, SNCB, STC2, TMEM45A, TNNT1
Column: 41467_2022_29017_MOESM3_ESM.xlsx-Figure_3B-Unnamed_0

Paper: PMC8924243
